Paper: PMC11118281
Gene lists read by software from the paper's tables and supplementary files (Rummagene). Names were converted to human gene symbols, whatever the organism studied; row order is not kept.

Column: media-2.pdf-1-QRFP
Genes (10): UTS2B HDGF AIMP1 APOA1 HMGB1 FAM3D VEGFB HMGB2 GHRL GPHA2
